Source: Rummagene, which extracts columns of genes from supplementary tables. Genes are given as human symbols even where the study used another organism, and not in the table's order.

Genes (455): COL6A2, SMOC1, PRDX6, B3GNT7, TWSG1, ALB, TTN, PLXDC2, C1R, KIAA0319L, RPS28, VEGFA, CTHRC1, C1QTNF5, KRT6A, MMP14, TXNDC5, TIMP1, ASRGL1, TGFB2, LOXL1, SH3BGRL, LOX, SVEP1, MYL6, NRP1, CROCC, COL4A1, GM2A, GALNT16, ACTN4, ACTC1, OLFML3, COL4A2, ALDH1A1, SERPINF1, DKK3, CZIB, ANXA1, EIF5A, MFAP4, EFCAB14, PCBP1, WDR1, PPT1, PFN1, NPNT, GPC4, FGA, PROCR, PCSK7, SFRP4, MGAT2, RCN3, B4GALT1, NID1, MSLN, PCSK1N, APOD, COL16A1, PPID, YWHAB, LTBP3, AGRN, HSPA8, ATP6AP1, SEMA3C, LTBP2, PIK3IP1, NUCB2, BMP3, TPT1, HSPA1B, RBM3, B2M, RPS21, APOA1, GAS6, ADPGK, MAN1A1, COL12A1, HEXA, DPP7, ADAM10, S100A2, TPM3, DKKL1, CYCS, ANGPTL7, B3GAT3, ERH, TAGLN, EGFR, EFNA1, CHID1, SBSPON, VASN, MIA, ADAM19, SERPING1, CHRD, HNRNPA3, ADAM15, GALNT10, FAM20B, MMP2, METRN, ANXA2, CST6, COL1A2, ADM, CD44, TNFRSF6B, CFL1, IGFBP5, PDIA6, MGP, SERPINH1, CFHR1, ABHD14A, LDHA, FAM3C, GALNT2, APOC3, UBE2L3, COL11A1, CTSF, RPS3A, SMPD1, HBA1, ATP6AP2, FSTL3, PDIA3, F2, ATOX1, MSN, TPM2, FKBP3, IGFBP6, HNRNPM, CTSV, SERPINE2, DBI, TPP1, HSPA5, GALM, NEDD8, IGF1, HNRNPK, CBX3, ENO1, ITIH2, PAWR, A1BG, NAGA, APP, HSPG2, RPS12, HSPA13, TXNDC17, UQCC3, APOH, MSTN, FURIN, IGFBP7, HPX, CLU, ITIH5, PRKCSH, GNPTG, FKBP1A, RNASET2, GATA5, CPE, AFP, CLSTN2, RSU1, SIL1, VIM, EXT2, RBMX, PXDN, TUBB, IFI30, S100A4, NPR3, HTRA1, HNRNPAB, KRT5, PPIB, TNFRSF10A, TBCA, FZD6, GAS1, KRT75, FMOD, TAGLN2, OGN, PRSS35, GSTP1, ARHGDIA, EFEMP1, GLA, NEGR1, PRELP, PLXNB2, RAD23B, EXT1, CCL2, POSTN, TGFBR3, YWHAZ, SLC38A10, CCDC80, ARSI, COX6B1, CXCL5, MGAT1, IGFBP4, VGF, KRT14, CUTA, DKK2, CAST, HAPLN3, COLEC12, KNG1, PRDX2, RARRES2, SFPQ, PSAP, SPON1, C4A, FST, ADAM17, EFEMP2, S100A10, EFNB1, MYDGF, CSF1, CCN1, HBD, RPS27A, CLTA, HNRNPA1, APOA4, CDH2, PARK7, PROS1, FLNA, CTSA, MFAP2, GALNS, BSG, LGALS3BP, ALCAM, ACTB, FETUB, PF4, GALNT7, SERPINA3, PGK1, CAPG, RBP4, NME1, CALU, PGRMC1, PRDX4, PAM, SUMO2, EEF2, HNRNPA2B1, TPM1, PTGDS, SULF2, CXCL2, GANAB, PDGFA, CTSD, SOD3, DAG1, SELENOM, LUM, NPC2, COL6A1, ABHD14B, MXRA8, BGN, CDH1, TPI1, APOA2, MIF, LMAN2, HSPB1, CA12, MEGF6, NID2, CCN2, PCOLCE, SPP1, CFB, SULF1, CLEC11A, PSMB1, NENF, HINT2, APLP2, COL8A1, LASP1, IGFBP2, UBE2V1, GAPDH, CST3, COL8A2, ALDOA, TUBA1A, ITIH4, SPARC, TWF1, EMILIN1, C1S, CTSH, PDGFD, GAL, ITM2C, FAM20C, NECTIN2, FBLN1, THBS1, CHST14, EEF1A1, PDGFB, IGF2, CNN2, DCN, CALD1, FSTL1, SERPINB6, MMP16, CANT1, CLTB, DDAH2, PLG, FKBP2, TF, RBP1, ICOSLG, GRN, CD5L, IGFALS, ST6GAL2, TIMP2, ADAMTS5, A2M, JAM2, PRSS23, ADAMTS3, TXNDC12, PEBP1, TNFRSF1A, OTUB1, CLSTN1, ITM2B, DBN1, YWHAE, KRT10, CFH, TTR, CXCL16, MYL9, HRG, LGALS1, DSC2, AHSG, B4GALT4, KRT24, C3, SCG5, SHBG, TSKU, TXN, HEXB, EPDR1, CSTB, JCHAIN, SOD1, ADAM9, CALR, VEGFC, OS9, S100A11, MANBA, TPM4, CDH3, AEBP1, SDF4, SERPINE1, LRP1, BPNT1, FBN1, HSP90B1, PCMT1, PGAM1, CREG1, C2, MRC2, PLAC9, LAMB1, QSOX1, PKM, COL3A1, PAFAH1B2, CTSB, RCN1, THY1, P4HB, FKBP7, CTSZ, TNFRSF12A, FBLN5, MMP3, ESM1, NUCB1, GDI2, AKR1B1, HLA-B, THBS4, GSN, DSTN, CNN3, PGLYRP1, VTN, OSMR, COL5A2, SRPX2, ADAMTS1, AHNAK, COX17, LGALS3, PDGFRL, GPC1, INS, CFL2, SLIT3, ACYP1, DNASE2, IGFBP3, ORM1, ERP44, LGMN, APOE, GOLM1, UCHL1, EZR, HSPE1
Column: i2164-2591-5-1-8-s01.docx-1-Gene
Caption: of 64 donors (mean age, 78.4 ± 8.3 years for CM fraction testing (see **Supplement Table S1**)  Click here for additional data file

Genes (41): CFHR1, PRDX4, MANBA, GLA, LRP1, SIL1, ST6GAL2, IGFBP3, AFP, MRC2, TGFB2, LAMB1, EPDR1, HSP90B1, ALDOA, SVEP1, MSTN, A1BG, ACTB, ERP44, C1R, NRP1, LGALS3BP, HAPLN3, CHST14, CLSTN2, GALNT7, EXT2, FAM20C, CALU, NECTIN2, SRPX2, SHBG, CD44, COL5A2, PPID, MMP2, HBA1, OLFML3, PRKCSH, PPT1
Column: i2164-2591-5-1-8-s01.docx-2-Gene
Caption: of 64 donors (mean age, 78.4 ± 8.3 years for CM fraction testing (see **Supplement Table S1**)  Click here for additional data file

Genes (109): SNX18, EIF4B, DYNLRB1, MPZL2, UXS1, MDH1, OSTF1, APEX1, PSME1, SRI, MESD, SERPINB1, ARF4, RNASE4, CAP1, PDAP1, UBE2D3, LAMP1, EEF1D, GSTM1, MAPRE1, AKR1A1, CILP, GLRX3, CRIP1, C1GALT1C1, RPS10, PFN2, MSMP, RPS20, TBCB, CMPK1, HEBP1, AAMDC, DYNLL2, COPZ1, KRT16, YWHAQ, LTBP4, FAM3A, RPL12, CA2, SAA1, LYPLA1, BAX, WFDC2, LMNA, SPON2, DDAH1, DAP, NPM1, LDHB, SELENBP1, PPIL1, SRSF1, DGCR2, RPS18, ACTG1, MYL12A, DENR, YBX1, GRB2, PPIC, PGM1, CDC37, GMFB, PAM, EPB41L2, FABP3, NSFL1C, METRNL, BANF1, PSMD9, CSRP1, PDCD5, HDGF, FLNB, ST13, PHPT1, CRK, UFM1, LOXL2, CNPY2, RPSA, BLVRB, SUMF1, COX16, GLOD4, RPL6, CLIC1, NECTIN2, EIF4A1, SERPINC1, UCHL3, ACP1, RAN, PEA15, PRDX1, MINPP1, MYO1B, SH3BGRL3, ZYX, BCL2L13, PGLS, PAFAH1B3, RPL4, SKP1, MANF, ELOB
Column: i2164-2591-5-1-8-s01.docx-3-Gene
Caption: of 64 donors (mean age, 78.4 ± 8.3 years for CM fraction testing (see **Supplement Table S1**)  Click here for additional data file

Genes (25): KRT86, KRT33B, WASL, UBAP2L, CSN1S1, COL15A1, SLC36A3, DCHS2, MORF4L1, KRT34, LAMA5, ITPR3, FN1, COL4A3, KRT32, KRTAP4-12, KRT31, KRT7, KRT81, ZNF415, KRT71, SORT1, FMNL2, MYPOP, COL4A5
Column: i2164-2591-5-1-8-s01.docx-4-Gene
Caption: of 64 donors (mean age, 78.4 ± 8.3 years for CM fraction testing (see **Supplement Table S1**)  Click here for additional data file

Paper: PMC4771074
